Paper: PMC10819904
Gene lists read by software from the paper's tables and supplementary files (Rummagene). Names were converted to human gene symbols, whatever the organism studied; row order is not kept.

Column: pharmaceutics-16-00112.nxml-Table_2-Formulation_Code; pharmaceutics-16-00112.nxml-Table_7-Formulation_Code
Genes (6): F3, ATP5PF, F2, F9, F8, F7
